Source: Rummagene, which extracts columns of genes from supplementary tables. Genes are given as human symbols even where the study used another organism, and not in the table's order.

Genes (568): SLC3A1 VAT1 DYNLL1 GPX3 RPL15 GINS1 RPL29 FUS RPS27A GSTP1 NCAPD2 KIFC1 SMC3 TNRC6B NSD2 UBE2C MCM7 SAFB CDCA4 HSPA1A MXD4 TLN1 CEMIP2 KIF11 TMEM256 HMGN2 BTBD7 MYBL2 TPM1 HSPA8 FAM107B RPS3A MGST3 CDK2 WEE1 TUBB4B C3 KLHL23 MKI67 ELAVL1 SRSF7 ZFP36L1 THBS1 PTBP1 PEG10 RPS27 RPS12 SHISA2 CMC2 TUBA1C ANXA1 POLR3K HMGCS1 TNFRSF6B TPX2 PDZK1IP1 KCNK3 DNAJA1 ACAT1 MCM6 GRN PSIP1 ASPM HMGB2 COX7C DSP RAB29 COX6B1 HMMR MT1E PTGES3 PRIM2 SYNE2 HMGA1 PEA15 METTL9 PRDX3 CAP1 HSPD1 ANLN ADD3 SUZ12 KLF6 UBA52 BICC1 TMEM50A CDK4 PGP DYNC1H1 UBE2S PATJ CLSPN SACS CREBRF PRKDC SLC17A5 RPL18 RPL4 JUP APP MCM10 RAB13 SRM RHOQ RPL10 MDM2 DNAJB14 SPOCK1 MCM5 RPS15 RPL24 CIP2A TUBB TSC22D1 USP1 YPEL5 KPNB1 KRT19 CPEB2 SLC35F5 LDHB FXYD2 CAT G3BP1 BET1 FAM111B EIF3E HELLS SFPQ PPM1B PRR11 ASF1B DKC1 NASP FHL2 RRM2B EPS8 UBA2 COBLL1 PHLDA1 NUP62 TXNIP SLC25A6 PPM1G NDUFS5 PTPN1 FTL ANP32E VIM GGCT RNF149 DHFR2 SRSF3 STIP1 BKGD CTSB CCNE2 MT-ATP6 IDI1 YWHAH CYP1B1 LDHA HNRNPA3 DIAPH3 RPL34 FEN1 PSAP HNRNPU RRM2 PCLAF GAPDH BRCA2 APOE SNX3 MT-ND1 TGFBR2 TMSB10 RFC3 ITM2B BUB3 RAB31 B4GALT1 LAMA5 RPL10A MT2A PTER TMBIM6 ALDH1A1 KCNJ16 RPL23A RPL23 SNRNP70 SLC20A1 ATP11A UBA1 NDUFB4 HSPA5 EIF4A2 AURKB NUP58 RPL31 XPO1 MMP14 GLS ZMAT3 FLRT3 COPA H2AZ2 SLC16A4 LAMP2 HMGB1 NUSAP1 TOMM40 HNRNPH1 CD24 SLFN5 SIGMAR1 RPS17 SERF2 RPS21 CBX5 SNX10 WTAP S100A11 RPL26 TGM2 RPL18A PKD2 RPL32 PGM2L1 OAZ1 DIXDC1 STAT1 NIBAN2 PABPC1 BNIP3L PNRC1 SOX4 APLP2 MGST1 KIF20B RAD21 ATP1B3 SLC38A2 HIPK2 ARPC5L PFDN5 RACK1 SH3BGRL3 BIRC5 LGALS1 AHNAK DYNC1I2 RPL35A FNIP2 TACC3 ANXA7 SORBS2 LEPROT FANCA TRIP13 NFKBIA FN1 SMC2 EZH2 PPFIBP1 NRP1 SMIM14 TNFSF10 ZFP36L2 SLC38A11 ATP5MK PRDX5 RIF1 PBK KDELR1 TRA2B INO80C RRAS2 TMPO HSPB8 RPL11 ENPEP CACYBP CST3 RPS10 STMN1 CCNG2 VCAN TNFRSF11B UBE2T AMACR TMEM59 SLC6A6 RPS25 MYLK GNS CAPG LMNB1 NOP56 SPTAN1 GPRC5C TOP2A CPNE3 SAA1 CHCHD3 RPS7 SHCBP1 MCM4 TYMS RPS16 AK3 DDX21 CKS1B SPTBN1 SMC1A DNMT1 TLNRD1 MT-CO2 RANBP1 HNRNPF ANXA4 ARL6IP5 DEK RPL13 SLC34A2 HNRNPA0 EEF1B2 SDCBP PPA1 IFITM2 MT-ND4 SYF2 TPT1 MAOA ERGIC1 ITGA3 APOBEC3C CDKN1A DHFR SOD2 DUSP1 SVIP TNS1 RUFY3 CENPF FKBP4 H2AZ1 JUN NEFL MT-ND3 DUSP5 SDF2L1 MAPKAPK3 BRI3BP ACSL1 RPLP2 CCPG1 PRC1 RPL22 HIF1A LRRK2 ESCO2 ARF6 MAP4 CPD BLOC1S6 GDF15 PLEC AHNAK2 IFITM3 NOLC1 SNX6 CSTB TRIM13 RPS3 UGT2B7 RPL30 GPX1 SSRP1 RPL14 RPS19 QPRT PPP3R1 ETS1 RBM3 HNRNPAB KCNJ15 PCNA MAF CAPNS1 SERINC1 KIF23 GJC1 MELK CYP3A5 HINT1 ACVR1B ATP5PD PLAU S100A1 MIS18A TINAGL1 ATAD2 RNPS1 KLF9 MYL12B RPS15A RPL35 OPTN RPS14 LRATD2 BMPR2 SERPINH1 BRI3 ATP5IF1 MT1M WSB1 ZWILCH RPLP0 CYB5R3 DTYMK MT-ND6 ZKSCAN1 RPL37A CEP55 RPL37 SUPT16H RPL28 H4C3 UBC UQCRB MCM3 FTH1 CGNL1 HSPH1 YBX3 CKS2 WBP11 CRYAB NCAPG2 RPLP1 TIMP1 HNRNPD SNRPB SPP1 SERPINE1 LACTB2 CCNG1 VPS13C RPS11 TFDP1 MSN CDH6 MIDN NAA50 RPS26 TK1 TRIM22 HNRNPA2B1 CTNNA1 SMC4 CBX3 RPS27L CYBA CYS1 S100A6 IGFBP3 RAN MYL12A BRCA1 SLAMF6 SRSF1 ATP5F1A ARHGEF28 RFWD3 KNL1 GSTO1 SERPINA1 CTSD RPL27 TRIM38 NUP50 SPDL1 POLD3 FAM3C RPL27A DBI ARHGAP11B GHITM MCM2 RPL9 RPL38 CEP78 ATP1B1 DUSP6 RETREG1 RPL7A CAPN1 RPL7 SRSF2 SLBP RPL19 SLC25A3 POLE3 UHRF1 H2AX NNMT ESD NUCLEOLIN SLF2 TMEM106C RPL13A SESTD1 RPL3 RPS6 PLEKHA5 RAB3D CDK1 NOP16 ORC6 COPS3 SKA2 EFHD2 RPS18 TUBA1B HSP90AA1 RRM1 RBPMS IGFBP7 SERINC3 DAB2 ITGB1 EEF1A1 MT-CYB DCN CCNA2 CD63 ABCE1 CDCA7 SERPINE2 ZBTB20 PGPEP1 RBBP4 RAB8A NET1 NDUFA13 MVP FGB SMCHD1 DNAJC9 CDC25A RPL5 EIF4B CCND2 VCAM1 MYO9A ERLIN1 EMX2 CSE1L RPS4X SGK1 MKNK2 SAT1 COX4I1 ID2 MYOF PMAIP1
Column: jciinsight-11-198227-s252.xlsx-5_day2_markers-Unnamed_6

Genes (1535): SF3B2 SLC25A23 MT1E PPIB AKT1S1 UGGT1 TST FAT1 KDM5C NDUFS5 H3-3B SLC7A5 G0S2 QPRT SESN2 KRT10 ZNF562 JUP ARID1A THBD CHRAC1 UBE2M FDFT1 ADD3 SPDL1 COPRS RFC3 RBPJ CTBP2 CYFIP1 POLE3 AAK1 TPM3 RPL29 INSIG1 RAD23B GTPBP2 SKA2 LACC1 KCNJ15 OAT KAZN RBM17 GSK3A BTG1 RPL15 ATG101 UGDH OGFRL1 CPD LAPTM4A SCD NSD3 KPNB1 HNRNPC SUZ12 BAZ1B MRPS24 ELK1 CNIH1 ABI2 GHITM CPT1A TAOK3 CDK19 ATP6V0D2 RAN NFKBIA PKP4 EXOSC6 NEDD4L CENPF XBP1 HLA-A LYPLA2 BRI3 AURKB ARF1 DPP4 MXI1 TMEM38B MIF EIF6 NQO2 RETREG1 RBBP6 MAP1B YARS1 TMEM248 TMEM106C ACSS2 MAF1 GLTP NNMT E2F7 COX6B1 ACIN1 SOX4 MEA1 ANXA4 STT3A NDRG1 MELK SAFB RBM4 DSTN LPGAT1 HMGN2 U2AF2 RHOC MME HAX1 TUBB SMC2 LRRC58 SHMT2 CAPZB ZBTB38 SMC4 NRBP2 BOLA3 ARHGEF2 TKT GTF2E2 ANXA1 NRCAM KLF7 FASN PHB2 RAB1A PSMC4 CHCHD3 SERPINE1 RPL14 DDX17 HSPB8 MAGED1 MAPRE1 FTH1 PPP1R7 C11orf68 NDUFS2 DNAJC9 RTL8A SESTD1 EIF1 LYAR TACC1 CYB5R3 AMACR NOLC1 TAP2 PRKDC MAOA MYO1B COMMD3 SEL1L ATP5MK HNRNPAB MAP9 ARL5B SPRED1 RAP1GDS1 TNFRSF6B RBBP8 FARSB DAAM1 AKAP12 YKT6 NIT2 MAP7D1 SFR1 PSME3IP1 SUCLG2 PEA15 CRYAB VDAC1 TOP1 MARCKS CNOT9 TPM4 HELLS ATP5F1B CAST RHEB MRPL17 PHIP ELOA PEPD CANX H1-0 SHTN1 ACTG1 SENP2 RBM42 APOE DHCR24 ZC3HAV1 MT-ND2 MICALL1 SAA2 ABHD5 VPS26A PLK2 ANGPTL4 KHDRBS1 URI1 GORASP2 MRM2 ZNF281 HTATIP2 CDK16 CLSPN TLNRD1 KLF6 DTL USP53 RPS18 CKS1B PPM1A LPIN1 RBM22 SUCO SLC25A5 IGFBP7 RNF185 AIFM2 SNAPC1 IARS1 MCM5 NR2F2 MCM7 GSTK1 LRRFIP2 SCNN1A NEU1 TMEM14C DUSP5 LY6E ZFP36L1 MAPK9 SQOR NUCKS1 EPHX1 NAA50 NHERF1 UBE2Z RPS8 NT5C3A NUCB2 UBB RPS27 FAM3C CSNK1A1 CTSL ZKSCAN1 STAMBP MOSPD2 ADH5 RHEX GDF15 TMED10 UBA2 UBA52 RPL19 THAP12 CHST11 FAM168B OAZ1 CMC2 HINT1 KLC1 IKBKB CBL NDEL1 BRCA1 ZFP36L2 GPAA1 ITFG1 ADAM9 PARD6B PHF6 ILF2 KCNK3 SPON2 EEF1D RUSC1 ZFP91 UBE2T ABL1 MAGEF1 RB1CC1 CDCP1 MAL2 SLC7A11 PSENEN EFCAB12 NKAP FAM107B SLC71A2 PLEKHA3 EGFR ARPC1A E2F1 WARS1 NAP1L1 PTPMT1 PSMB2 STARD4 RPL32 HMGN1 AK3 RPL8 SGK1 EZH2 CNDP2 KLHL23 SPEN CDC50A GGCT RBCK1 STIP1 HNRNPK DDIT4 TNPO1 ACAA1 TOMM22 S100A1 SMIM13 PSME3 SNX10 BIRC3 RPS19 DAZAP1 CEBPG CLCN3 COPZ1 INPPL1 FXYD5 NDUFAF3 MPC2 SERP1 TPP1 PRKCE ZWILCH SLC6A15 EIF3B ATP1B3 CFL1 ABL2 PA2G4 HNRNPH1 GPI FHL2 LAMTOR5 VCAM1 FLNB MITF PRPF8 TXNRD1 CNOT7 MT-ATP6 MVP FYTTD1 ERFE TSN GPR108 NQO1 ERGIC1 SNF8 MYOF NDUFB2 FBL AARS1 FOXP1 HSPH1 ARL6IP5 MYO1C PRRC2C PPM1G KRT19 LRRFIP1 TCOF1 DENND10 CTSA REPS2 N4BP2L2 KCNMA1 GCA TUBG1 PRPSAP1 AATF PRCC MAP3K13 RNF216 DDX5 CNN3 EIF2D RING1 FSCN1 UQCRC2 OGT POMP ARF4 SMC1A SERPINE2 FABP5 RPL7A IFITM3 MTHFD2 RER1 TUFT1 PLIN2 RPL36 LSM4 GXYLT1 RPS3 RNF4 DCDC2 DOCK9 FOXRED2 KLF11 CCT4 COX7A2 RHPN2 RPS5 PAWR NAA20 HMGXB4 SERTAD2 CTNNB1 MCM3 UBE2I HSPA9 POLR2G UQCRFS1 HACD3 MACO1 SLC20A1 NOL12 H4C3 DIXDC1 TSEN15 NUP58 SLC12A6 SRSF11 EIF4EBP1 RIF1 LUM RRM2 ABCF1 NIPSNAP2 ANPEP UBE2S FZD6 DNAJA1 DYNC1I2 PGK1 DHX36 CHP1 BTF3 SPP1 SYTL2 PSMD11 TRIM25 HMGB2 RPS14 ELK3 PIEZO1 ATP6AP2 IER3 TMTC4 AK5 GART CLTA HOMER2 LHFPL2 CLU RPS3A RPL37 UGT2B7 PPP2CA HNRNPF JAGN1 USP1 HSP90AA1 OCLN RUVBL1 MAD2L2 HKDC1 PCGF5 HIF1A NTN4 SRGAP1 DLD ARL13B HNRNPD PDE4DIP RPS29 GNB1 MT-CO1 EPN1 JARID2 RPL34 ANKRD40 DDOST PPIH FBXO28 ANP32E ETS2 ACAT1 MED10 SNRNP27 COG5 SLC25A39 SRSF10 SMYD3 FBXO30 LDHA NSMCE3 KCTD5 WEE1 DCAF16 CCND2 SLAMF6 AGO2 NDUFB5 IDH1 HDAC9 IL32 GLB1 MFSD12 PFN1 DNPH1 CDK4 NPM1 TPT1 GTF2A1 NIPSNAP1 UQCR10 CAPZA2 MAP2K2 GOT1 HUWE1 GCLM STC2 CFAP97 TFPI2 FNIP2 SMIM30 CFI M6PR METTL5 PSMB7 TMBIM6 ENPEP C3 ACY1 CDYL LAMP2 RPA1 SRPRA CRYL1 CALU PPFIBP1 RTCB LARP1 NRBF2 ANKRD11 NSMAF CREB3 RDH11 CENPH SOWAHC FAF2 GOLM1 BNIP3 ETV5 RBPMS ELAVL1 PAPPA HDAC2 UBTD2 TYMS SIRT1 BRI3BP MDM2 PLAU MEF2D NAMPT DAB2 WBP4 SUMO3 HNRNPA2B1 ZNF664 CDC37 UBR4 ALG2 SRM PPA1 CEP78 RDX TCF7L2 TBL1X PNRC1 JUN CCT2 CEP43 MAF PATJ TUSC3 EIF2AK2 LDLR SCO1 NFKBIB SH3RF1 PRXL2A ROCK2 ZNF267 HPRT1 HSPB1 YWHAQ FAM91A1 RCN1 ATP6V0A1 UBE2D2 SAA1 TFDP1 ANLN CDH13 SLC75A1 MRPS6 SRP72 GPT2 UQCRB GAL BICC1 HSPA13 PTTG1IP MYL12A HIPK2 HGD NOP56 MDH1 H1-10 TGM2 POP7 DDX10 TMEM47 RAPH1 MSANTD3 PSMA4 TMPO TUBA1A TK2 ANKRD12 FN1 CHORDC1 IRS2 ATP5ME EIF4H TGIF1 CSNK1E MAP1LC3B BCL7B MARCKSL1 EPS8 HCFC1R1 HLA-C ATP6V1B2 DCTD TMEM14B PSMD2 MT-CO3 GULP1 UBALD2 MAPK6 PSMA7 IFRD1 HM13 SERPINA1 PTP4A2 SIVA1 CMTM6 SEC61G ZPR1 TADA3 ELOVL6 ALDH2 FEN1 EIF4A3 LRRC59 SNRNP70 MT-ND3 SETD5 NUDT4 RNF181 MAP4K4 SPX DNAJB9 CPNE3 SUPT16H PPP1R10 NSD2 CLDND1 IDS FLNA IGSF8 CASP8AP2 VOPP1 RASAL2 DRG1 ARL6IP6 SLC2A11 SSR1 NR3C1 GLIPR1 MICAL2 TSPAN1 PCNA ATP1A1 CHMP5 C9orf40 SHANK2 DNAJC1 RRM1 TAX1BP1 QKI TOMM7 SEC11C ERH RPN1 HOXB9 LGR4 MYBL2 RPL3 LCN2 ANP32B TRIM28 CDCA4 STRN4 SNRPG CYB5A TCP1 H2AX KLHL13 BTG3 ACAT2 RPS23 UPF3A BRK1 PSAP NPAT SNX3 SEC23A RPL18A DNAJC8 SLBP ZNF706 KCMF1 PLEKHA1 SLC43A3 PHGDH HSBP1 RPLP1 NASP RAB31 HAT1 MCFD2 RNPS1 LDHB CCDC82 LAPTM4B SPIRE1 SLC25A37 NUP62 GOSR2 RND3 MRPL33 MT-ND4L PRDX3 TMX3 PAFAH1B2 TMEM258 CD151 SQLE GBE1 TOMM40 LGALS3 TBCA OCIAD1 KLHL29 DEK PHLDA1 PEBP1 MT1M FUCA1 KMT2A PLEKHA5 DTYMK LAMC2 FOXN3 PMF1 PRKCI PLOD3 SLC1A5 SLC6A6 HOOK1 WDR83OS RPP30 CENPK RPS12 XPO5 ZNF451 ASAH1 EIF3E HNRNPM GNAI2 LACTB2 SAT1 TOMM34 PREPL LIPA CTSC KLF5 PATL1 NUP54 RPS17 DNMT1 COX7B TENT4B FGFR1OP2 RTL8C LUC7L2 CKB FANCG PYCR1 CPSF6 SNX12 GOLGA4 TPX2 PON2 SLC16A4 SOD2 ATP5MG ADAM17 WLS KLF10 CPSF7 CEMIP2 TRIP10 NDUFB4 IDH2 MCM4 SUMO2 THBS1 RFC1 MPC1 ETS1 SULT1C2 STK24 SYNE2 UBE2G1 BCAT1 BUD31 ZDHHC6 CEP55 RBM15B ATAD2 GPX3 RMI1 PRPF38B MYH9 HSP90AB1 API5 PRDX2 SGCE COPS3 C11orf58 SQSTM1 TUBA1B MAFG CAB39 PEG10 FADS1 RPS27A TMED9 CARS1 USF2 SEC22B GLDC MACF1 PSAT1 NRIP3 GTF2I RCAN1 KIF11 TRIR MT1F RPL4 PTBP1 TMEM54 ARL4C CTH MARF1 P2RX4 AP1AR HAVCR2 LPCAT3 DBI SEC61A1 SLC38A2 ASF1B SRP54 MCCC2 SPARC CD99 CDV3 WDR26 FAM162A PKM PTPA PDIA6 ZMYND11 SCAMP2 FAM161A C8orf33 B4GALT5 PHLDB2 ARIH2 EDEM1 ATP13A3 TNFRSF10D NDUFA1 NUPR1 SLC7A1 CNOT1 PBX3 CBX5 BRCA2 RRN3 RPS25 EEF1B2 SNRPA1 RACK1 HSPD1 CRLS1 RANGAP1 POLR2E SNX24 QNG1 SHOC2 RAB27A CREBBP SLC17A5 EIF4G1 CGNL1 BCAT2 MAP3K20 TMEM147 TCEAL9 ADNP2 POGLUT3 PNPLA8 DOK5 ISCU PPP2R3A ALDH6A1 GALNT14 RPS27L CSNK2B DDIT3 NUDC FDPS ATF6 RPL7 RANBP1 CLIP1 TOP2B MAP2K1 HSPA1A CHD2 BRD7 SH3BP4 EPRS1 SLC3A2 CTDNEP1 TXNDC5 PDHA1 UQCR11 MT2A MBNL1 ARL8B RBM8A VPS53 REV3L RPL28 NDFIP2 MCM8 EAF1 RFWD3 ATP5MJ ARHGDIA PYGB SRSF3 APMAP AXL KAT6A MT-ND1 GNPTAB COX7A2L P4HA1 RAB7A PCBP2 HMOX1 ITGB8 ARL1 ATP5F1A ATP2B1 KIF20B DHX38 TMEM205 PGPEP1 SART3 CEP57 JOSD1 IDI1 VGF SPATS2L MKI67 TMEM256 MED27 PPA2 CLGN SMIM15 ACBD6 GABPB1 STMN3 CHD1 MRPS27 GINS2 ACLY C4orf46 SUCLG1 CPSF4 RPL37A UBE2D3 MICOS10 WWC1 FKBP4 PIM1 COX7C HPCAL1 KCNJ16 TSSC4 BUB3 SRSF5 SEC13 NUP107 TBC1D7 DDX46 BRD4 EMC7 NIPA2 VMA21 MTDH CYCS EPAS1 SPOCK1 NNT RASSF8 CITED4 POLR2M PAQR3 TRAM2 YBX1 ABCC4 CAPN1 ATP1B1 HDLBP SOAT1 PLOD2 ERP29 TRAPPC1 APP ORC5 B3GNT5 SDCBP HPS1 RPS6 CEBPB NEK6 CDH6 PABPC1 PRDX1 FUS NFKBIZ NUSAP1 ACTB EMX2 PTMA MMP7 PDZK1IP1 AMD1 MEF2A CHAC1 SLC38A11 PSIP1 LRRC8D AK4 CBFB PLRG1 IPO5 HSPA5 MGST3 TK1 KHSRP DNAJB1 RPSA PRRC2A RPL13 SCML1 OGDH DHCR7 CLINT1 BEX2 JTB HMGCS1 ACVR1B RNASEK RAB13 RAP2B IGF2R RPS2 PIH1D1 ZFYVE21 CHMP4B CA12 FTL WAC ITM2B CTXN1 SLC17A3 SLC44A1 FGF2 NCK1 ANO10 ATP6V1A ETF1 NECAP1 UFM1 PRELID3B PMAIP1 RPRD1A POLR2B HDGF TMSB10 NDUFA2 PTX3 TAF3 ELOVL5 CELF1 CFLAR SNRPB COPE PABPC4 CD74 UCHL1 NPC1 CHAF1A SEC61B TRIM38 SMC3 DNAJB11 SYNJ2 CRYZ HDGFL3 VEGFA SHMT1 RALA LYSMD3 GDA SMS HAUS6 TGFBR2 FGB LGALS1 MAN2A1 TOP2A ARPC5L NFE2L1 SRP14 RTRAF TCEAL8 USP40 COQ10B HCFC1 PXDC1 HIGD1A CD24 BMP2 SSRP1 STK4 HSD3B7 BLVRB ATP11A SEM1 ATP2B4 LTBP4 ATP5MC3 LARP6 MSMO1 KIFC3 MYDGF SLTM PRIM2 UGCG MFSD2B PPP1R18 HSPA8 LONP1 APOBEC3C TMEM106B NEFL TNS3 H2AZ1 HMGCR CDC5L CHCHD2 EPB41L2 COPB1 PHF5A PCM1 TNFSF10 PPP1R15A RHOQ GRN ERLIN1 LAD1 DDX39B CALM2 IRS1 LARS1 PFDN5 SLC35D2 HMGA1 ZFAND3 IQGAP1 DLC1 WDR36 TPM1 NIBAN1 PRMT1 PTPN1 SLC7A7 RAD23A VKORC1 AHNAK ANXA5 DCN CCNY LEPROT TIMM17A DSG2 TMSB4X CXCL8 MLH1 CCNE2 NCOR2 BMI1 GLIS3 CBX4 BDH2 PFKFB3 IGFBP4 LEMD2 MORF4L2 EGR1 GANAB NEDD1 ZNF787 S100A11 FOSL2 ERI1 H3-3A PQBP1 EIF5A ITGB1 MYO5A PFDN2 BARD1 RBM3 TCF12 ZRANB2 CSNK2A1 PCCA SIAE WWC3 RPS13 TCEA1 CD55 ACSL1 MSI2 HNRNPUL1 CGGBP1 MCM2 RPL22L1 OSBPL8 ORC6 GRPEL2 DUSP10 GLS TMEM33 MMP24OS LMAN1 TUBA1C ELF4 ATXN2L MORF4L1 PCLAF DYRK1A LRRK2 CHCHD10 DKC1 MDK SPTLC3 ATG4B POLR2L SLC39A14 CCNI PVR SZRD1 FEZ2 SEC63 PRC1 ITPRIP IFI16 MMS22L ESD CAMK1 TCERG1 EIF2S2 RASSF6 P4HB GALNT11 MAFF SNU13 PPP1R11 DDX18 AIDA MTAP DNAJB4 PTPN12 RPL30 NTAN1 FANCA BIN1 RIPOR1 WDR45B POLD3 DPF2 PCYOX1 DYNLL1 TULP3 TMT1A SMCHD1 COBLL1 COPA RNF167 ACSL4 SLF2 EDF1 PCGF2 FAAP20 HOXB7 MAX NUS1 RPS16 HSPBAP1 ALDH1A1 HNRNPA1 NBPF9 NUP50 SVIP H2AZ2 HPN CDC6 CNOT6L DDX42 DECR1 GFPT1 LRP12 RPL35 MT-ND6 LRPPRC RNH1 GPC6 RAB29 HNRNPA0 WWTR1 ANXA6 COX14 HNRNPH3 SYVN1 PAK2 CTDSPL2 APTX RPS20 SAMD4B FADS2 MSL1 SCP2 HGS CCT7 STOM IFITM2 CDK2 AGPAT5 NR2C2 PRDX4 SH3KBP1 RPS28 UBQLN1 KDELR2 MT-ND5 SCEL NT5C3B SELENOS PSME1 VCAN CISD2 TOPBP1 STMN1 FNBP4 SGPL1 MYL12B CDK1 CALM1 TINAGL1 SET GADD45A HADHB MYO6 FXYD2 BKGD SNW1 RNF128 ATF4 EIF5AL1 SF1 ADAMTS1 TRMT112 GOLT1B CAT KLHL2 MAPK13 CFAP20 PLAUR PSMD7 CD63 ATOX1 STAG2 AUP1 SCIN NPC2 VEZF1 FAR1 PLCB4 MYLK RAI14 ENAH SDHC CBR1 UPP1 MACROH2A1 HNRNPA3 GINS1 PALLD UGT2A3 ANO6 CACYBP RPS4X SLC1A1 RPRD1B EIF2S1 BCAS2 BASP1 RPS26 ATP5PO PIP4P1 MCL1 SLC35F5 IRF1 GPX1 POR AHNAK2 ATP6V0B PDS5A TJP2 ELL2 P4HA2 TXNDC12 MED1 TARDBP PPP1R1A HMGB1 ALDH4A1 LURAP1L TRIB3 RAB8B NAV2 CCDC34 JMJD1C SDHA CDC42EP3 HLA-B ALCAM ST3GAL1 COTL1 NDUFS1 UBN1 CAPG ACTN1 NFIL3 ATP5F1C VAMP8 TMEM158 VPS72 USP36 APLP2 SLC3A1 AKR1B1 LASP1 HYOU1 CPEB2
Column: jciinsight-11-198227-s252.xlsx-6_day5_markers-Unnamed_6

Genes (771): GNG5 OXR1 MT-CYB ITPR2 PCM1 RALGAPA1 SNRPF ATP5MC3 ID3 CSGALNACT1 FCGR2B AHNAK TAOK3 HDAC8 MT-ND4L UBALD2 FARS2 NDUFA1 IFNGR1 SMYD3 SMAP2 RNF213 RHOA TNFRSF14 SEL1L3 ANTXR2 SERF2 EIF4G3 DENND1A SCIMP CIB1 TM9SF2 GABARAP HINT1 POLE4 RPL15 PPP1R15A TAF10 PSMD13 ACTG1 REEP5 DUT WDFY1 MBD5 RPL18A EBF1 HLA-DMA LAMTOR5 ITCH ELOB RPL23A LSM6 COX4I1 PALM2AKAP2 HP1BP3 LRRFIP1 TMEM35B YBX3 GPBP1 MYDGF ASH1L CUX1 RPLP0 LSM7 ARPC3 CCSER1 ARID2 PRKAG2 RPL41 SHOC2 RPS10 PTMA CD81 UQCR10 ABRACL MICOS10 TUBB TNFRSF13C CAMK2D RPS27 COX7A2 FARP2 SNRPG IMP3 ATP5PD RBFOX2 COX6B1 RPA2 ANKRD49 RPL38 ORAI1 SMIM26 RPL14 CLECL1 MCPH1 NDUFAF3 CCT3 HIGD2A NRF1 PSMD8 CYTIP DOCK8 LMAN2 FCER2 ATP2B1 FXYD2 MT-ND6 FERMT3 RPL30 BTG1 LRBA RPL7 DNAJC19 SNED1 CD79B RPS12 RANBP1 SKAP1 RPL35A HLA-E CCDC50 LGALS9 RPL31 AUTS2 ITGAE RPL32 CLASP2 PSMA5 FUT8 MRPL11 LGALS1 P2RY14 RUNX1 EIF3F H3-3B JMJD1C NUDC BTG2 SOCS1 LY6E MRPS18C NR4A1 POLD4 TMA7 COX6C RFX7 COPE SPECC1L SRPK2 JCHAIN RPS23 PLAC8 UFC1 S100A4 UVRAG HAX1 TSPO BEX2 DENND5B ZNF609 RPL8 LTA4H MAP3K1 MICOS13 TBL1X EFR3A TOX AKAP13 NT5C BRK1 COXFA4 TCF12 LRRK2 CDK14 USO1 COL4A3 TBL1XR1 ARGLU1 MT-ATP8 LRCH3 HLA-B FCHSD2 HNRNPK RPS24 IQSEC1 ARPC1B YBX1 SMIM7 HSP90AA1 PIK3CD PLCL2 WDR83OS CHD7 OST4 RASGEF1B EIF3I CD53 ETFB MBNL1 MYL6 PHACTR1 SEPTIN9 CR1 DRAP1 DGUOK MT-ND1 RPS29 SIPA1L3 NCF1 PSMB8 VMA22 ATP5PF RNASEH2C MDFIC NDUFB4 ZMYM2 BIN1 CORO1A MYL12A RPS14 MAST4 MAGOH SYTL1 EEF1A1 MRPL57 MT-ND2 CARD16 CSK PIP5K1B SYK RPL9 ZBTB38 ANAPC16 TMEM219 HLA-DPA1 P2RX5 CLOCK NEDD8 MYC ATXN1 STAG1 TALDO1 ICAM3 SLC7A6 NFKBIA TBC1D5 RPS18 RPL26 HIVEP1 RPL13A MT-CO3 GLG1 TLE5 H2AZ1 MAP2K2 PHB1 UBA52 STK17A ATP5MC1 HLA-DRB5 RPL22L1 RGS19 PCSK7 MRPL54 PARK7 ARMH1 PAN3 MT-ND4 UBB WNK1 GPR183 RPL5 PPP3CA RNASEH2B FKBP1A DBI IFITM1 LCORL IMMP2L RPL27 PSME2 CHCHD2 USP9X FNDC3A COX14 DIP2B CD1D NDUFAB1 INPP5D NIPBL COX7C PCNX1 TMEM243 PDCD5 UTY C1orf162 BDP1 IFITM2 RPL7A CD72 CAPZB ZC3HAV1 PIKFYVE EIF3K PGK1 MICU2 NCOA3 RPL37 FTH1 VEGFB RABGAP1L RPL36 UBE2A RUFY3 LENG8 LAMTOR1 CR2 HNRNPF PPP3CC ALCAM DRAM2 SLC25A5 RPS6KA5 EDF1 ZBTB35 NME4 TMSB4X UBL5 CD2AP PPIB IFI30 NUTF2 PPP2R5E RPS19 MAN2A1 KRTCAP2 SETBP1 TFEC TCL1A MRPS33 MSI2 FGD2 UBE2E1 CD40 COX20 PSMA2 CLEC2B WAS ITSN2 DDIT4 CDC42SE2 RBM38 MRPS21 DENND4A ATP5F1D ANK3 PPP6R3 JUN HNRNPA1 TMSB10 RPL23 ATP5IF1 COX7A2L SREBF2 MARCKSL1 LYL1 UFD1 CTSH PPP1R21 VDAC2 TMBIM4 IL4R SRP14 RPS11 PAX5 TPM3 ARID1B RAD23A IKZF1 HCLS1 PRDX1 COP1 CENPX ATP5MK SLC25A3 TOMM6 HDAC1 RPL10 CAMKMT GAPDH SSR2 NFKBID R3HDM1 RPS9 ABHD17A HLA-DRA PSMB1 FLI1 PDE4D TOMM5 PFDN5 TMBIM6 USP9Y SSPN GNG7 SELL PPP1R14B FBXL17 MYO1D HLA-C RPS3A HLA-DRB1 TPT1 LTB RPS26 CD1C POLR1D UBR2 RIPOR2 NUP107 CFLAR BANF1 MGST3 TOMM20 SMDT1 CHMP4A MACF1 EPSTI1 PSMG2 NOP10 P2RY8 HDAC9 CD37 METTL23 RALGPS2 SH3BGRL3 NSA2 MT-CO2 SHISA5 UBE2J1 CYSLTR1 UBXN1 RPSA RBM3 TEX9 UQCR11 MT-ND3 CD44 ITGB1 RPL3 PHTF2 STEAP1B RPS3 TUBA1B GDI2 RASSF3 SEM1 TCF4 NACA PHACTR4 DNAJC1 PSMA6 FXYD5 RPL24 EXOC6 NDUFB11 SSU72 MT-CO1 FBXW7 SUMO1 EIF3G YWHAB MT-ATP6 FIBP NDUFB2 BRAF ILF2 TNRC6B PRDX5 PRR13 MZT2B PDIA6 ARPC5L ROMO1 APEX1 SGPP1 DHX9 PIP4K2A RPL11 NR1H2 TOMM7 PRAG1 HSPA1B VOPP1 PIK3IP1 PET100 WAPL RPS15A RPL10A RPS17 RPL19 SAP18 LSM2 POMP RBM6 PHB2 TMEM134 HMGN1 TUFM MRPL21 EEF1B2 CCT4 WDPCP RPL6 SOCS3 DNPH1 GMFG APRT ARHGAP15 CAMK1D HLA-DPB1 RPS15 H3-3A HSPH1 RPS27A SERP1 COL19A1 TNS3 ZBTB20 EGR1 CDC42SE1 ACTB RAC2 NCOR1 KDM2A CD79A MRPL23 MT-ND5 EIF1 NUDT22 CD19 PSEN1 SRSF9 CNPY3 RPL28 EIF1AY C1QBP TPRKB PSMB9 CD48 TRMT112 SYNGR2 LDHA ODC1 SNRPE SAMD4A HMGN2 ARPC4 HOOK3 FAU OSBPL10 ACP5 UBE2S PPDPF LIMD2 TTN RPL22 SLC2A3 PPIA SRI SLC35F1 NCOA1 OAZ1 RPS20 RPS8 CXCR4 COMMD6 RAPGEF1 IFI44L TXNRD1 STAU2 STAG3 GCA DOCK10 KLF2 NKTR ANKRD44 UBE2M PCGF5 STRBP CFL1 FNBP1 BTF3 PSMA7 ATP8A1 RPA3 RPS6 RPS13 TSTD1 TSC22D3 ERC1 ARF5 HMGB1 SLC25A6 XRN1 GPR18 PSMB6 HSPA1A DIAPH2 RPL34 KRT10 TLK1 TLE1 ARIH1 WARS1 ATP5MF ARID4B EAF2 EIF3D IL2RG CDK2AP2 KLF6 ISG20 MYO9B NME2 PDCD2 TMEM154 RPL12 EIF5A RNASE6 GPSM3 ZNF638 RBIS AKT3 DENND1B COA4 SPPL3 RTRAF UQCRH KMT2E MIF INVS OCIAD2 TNFRSF13B RAN RPL39 NDUFV2 MYCBP2 HLA-DQA2 CHI3L2 RPL35 HLA-DQB1 RHOH SCPEP1 UXT ZHX2 ZNF804A EPS15 RPS25 ATP11B TNRC6A TSPAN3 RPS5 SELENOH FAM174C PSMB3 ATP5MG TMEM258 FAF1 PIK3AP1 NIN MAP3K14 GADD45B TMEM208 UBE2L3 ARHGEF18 DDX21 CYRIA JAZF1 SNRNP25 PA2G4 TRIR RPL13 NR4A2 GNG10 ARL15 MRPL43 ARHGDIB GNAI2 UBC PRMT1 NDUFA13 ETV6 PLCG2 RPLP1 CLIC1 TMED9 OOEP ATP5MC2 DNAJC8 DDX3Y CARD11 OARD1 PLPP5 PFN1 PRKCB EIF3H KMT2C COPS5 EIF4A1 RPL29 MRPL52 EIF1B UTRN ZNF397 NLRC5 EEF1D ATRAID ZFAND3 RPL36A TSPAN33 VPS13C SELENOT CYBA GMDS A1BG SAMD12 SARAF RPS4X ATP5F1E NOP53 SUMO2 FOSB ERP29 BCL2 MED13 SET TAF9 GYPC LSM8 LAMTOR4 FCMR VPREB3 SSBP1 CALR RPS2 SNRPD2 MYL12B ZFAND6 CALHM6 STAT1 RPL18 SELENOF PLEKHJ1 NDUFA7 PPP1R16B NUDT1 USP48 ARHGAP24 RPS21 CLTA RPS7 MYO5A SIK3 RPS28 NDUFS6 PPA1 SNRPB TBC1D9 SMCHD1 RBM8A
Column: jciinsight-11-198227-s252.xlsx-10A_B-Cell_allPeak_SURV-Relevant_to_Figure_4

Genes (1308): NT5C RIPK2 PARP15 SNX10 PTPN12 CYRIB SYK ANXA2R BTG1 SPIDR MT-ATP8 RBM47 FOXN3 TANK SUCNR1 LPP PTMA RAD51B HLA-DPA1 GPBP1L1 ITGAX QKI EGR2 SYAP1 XAF1 TNFRSF10B MAN1A1 LCOR TPT1 SMIM14 SUPT3H ARID4A MT-CO3 IER2 WDFY2 RPA2 CALHM6 CAMK1D PLEK RPL18A MARCKSL1 FAM168A SNRPB C12orf57 KRT10 SDHD SLC7A5 SLC20A1 ARHGEF3 PRKCD CD37 EIF3D LSM3 OAZ1 SMG1 PCNX1 IRF8 NRIP1 STAG1 DRAM1 STK10 LARP4B SNRPF CHST11 REEP5 CBL DOCK2 PTPRJ RBPJ EPB41L3 RBIS SPPL3 PLCL1 GOLIM4 IFI44L TMSB4X C1D ARIH1 MT-CO2 PARP9 FTL RPS15 RNF130 NR4A2 FAM3C DOCK5 HCST SERP1 PRDX1 ACTG1 MYO1F CPPED1 GBP5 APEX1 PEBP1 APOC1 RPS28 TNFSF13B TET3 WWOX SLC35F1 POU2F2 SPAG9 FLVCR2 SELENOH SLC31A2 ATP6V1B2 TNFSF12 RPS15A ADGRB3 CLECL1 SKP1 SEPTIN1 DENND4A CNOT4 SRSF9 SFPQ TET2 RNF19B LDHA ARL2 MBOAT1 EXOC5 RBFOX2 SYTL1 TRA2B ERAP2 EIF4A3 MT-ND4 ATP2A2 RPL36A NINJ1 RHOB EIF3A CD83 PRKAG2 SCFD2 TBC1D14 FBXO34 NUMB FXYD5 TPRKB USP25 BANK1 RPL29 CTNND1 MOB3B RPS14 TEX14 RPL13 WARS1 RALGPS2 FAM13B GRAMD1B NR4A1 UCP2 MED13 RHBDF2 DOCK4 CLIC1 KIF16B SAFB2 ST13 BAZ2B RAN GLS ATXN7 CD79B ERP29 GABARAPL2 SLC25A5 VPS41 CPQ RPL22L1 VPS54 CHD1 EGR1 CTSB HCK RNF144B LAP3 LCP2 TNFRSF13C LIMK2 FCN1 RUNX1 MT-ND1 DNAJA1 GPSM3 ISCU HIP1 MAF VDAC2 UBA52 RAB10 CRIP1 NIPBL GNB1 SSH1 STAT1 B4GALT1 RHOA SSR4 NLRC5 N4BP1 DOK2 ATP1B1 LTB P3H2 S100A9 SLC43A2 AOAH GAS7 IRF7 CIITA TXN RCOR1 EIF1AY HSPA5 RAB32 ELL2 DSE XPR1 CD52 AKR7A2 BCL6 ECH1 KHDRBS2 SEC14L1 IFI44 HSPA1A SYNGR2 ACSL4 MCTP1 GSK3B SAMSN1 MSR1 C9orf72 VMP1 FOSB FGD4 SRGAP2 PFDN5 TBC1D8 IDO1 TAB2 HDAC8 SNRPN CPED1 NT5C2 DOCK8 PFN1 RPS13 FKBP15 PCED1B UFC1 SHTN1 RACK1 ACER3 IER3 EFR3A TRAPPC6A RNASET2 AAK1 LYL1 RPL7A ACP5 IL3RA LIMD2 SGK1 R3HDM2 THOC7 GIGYF2 CD24 SOD2 OPHN1 LONP2 LSM7 SIK3 KDM6A RPL6 ERC1 TRAF1 NIBAN1 PEAK1 PHIP LRRK2 CXCR4 DTNA GPR132 PDLIM1 MTSS1 TPD52 GNB4 DDX60L YWHAE RPL38 ADAM10 IFT57 CD2AP PDE4B RREB1 TAOK1 MT-ND2 RPS21 MT-CYB RPL18 COX4I1 RPS8 PLXDC2 BTBD7 UVRAG SFMBT2 STAB1 ATP1B3 CD274 CTBP2 ARL15 KDM2A USP6NL DENND1B ETV5 TUBA1A RPS5 JAK2 UTY ARRB2 MKLN1 EXOC6B CHCHD10 EIF3H PTPRC PLAAT4 RPS2 NAMPT CLEC7A IPCEF1 RPS25 ITCH CD79A TMEM218 RPS9 WDFY3 ZNF710 SIPA1L1 FBXO11 VPS28 COMMD6 ARAP2 HMGN2 ASAP1 FPR1 IFIT3 MAML3 FMN1 TTC17 TNFAIP2 POLR1D CDK13 MAN2A1 CTNNB1 JARID2 MYO9B HMGN1 LSM4 COP1 ATP5PF ZFHX3 FBXL17 EIF2S3 COX20 PTCH2 ICAM1 GATAD2A RB1 INPP4A H2AC6 ABI2 BIRC3 TRIM44 ANO6 ITFG1 FNIP2 NFE2L2 TMBIM6 RAPGEF1 IGSF6 WAC KMT2C MYOF VPS53 CD72 RPL10 RIC1 CD14 TNKS2 GLDN IL10RA SON OXR1 RPS11 EEF1B2 MEF2A DMXL2 LILRB4 IL15 CMIP ADAM17 RAB11FIP1 POLR2J3 NFAT5 FYB1 IFITM1 TOMM6 PIK3R5 PRMT1 C6orf62 ARRB1 CREB5 RASAL2 CTSL LRMDA SLC9A9 ATXN1 CYTH1 HNRNPK RPS23 HDAC9 RIN3 ITGA4 HIVEP3 PGK1 RPL32 CLCN5 CEBPB SPG11 PRRC2C PBRM1 ZNF804A FAR1 LCORL GNS PTEN CXCL11 WDR83OS RBM8A RAB1A TMEM107 NACA COLEC12 ZNF331 MZT2A BANF1 EIF3F CTSC SNRPD3 KANSL1 TLR2 CIAO2B STT3B NSUN6 SEPTIN7 POLR1H MARK3 PER1 IFIT2 NR4A3 RPS3 NCOR2 TBC1D10C TMEM51 PIP5K1A DNPH1 WSB1 BTF3 SH3KBP1 NDUFA12 RPS6 SYNJ1 CD82 GPR34 RPL27 RGL1 ZFP36 ITGB2 P2RY12 BCAS4 HNRNPF PARK7 UXT SFT2D2 RPS12 DUSP1 SRGAP1 ANP32B SH3BP2 STAG3 TMEM131 MIA3 DCTN4 RESF1 CD9 RPS6KC1 AGFG1 DNAJC5 HERC1 DHRSX RPL28 SMARCB1 SCO2 ENSA PSMD8 EIF5A RPL36AL RPL34 USO1 POLD4 MBNL1 IFI6 SLC1A3 IRF4 MT-ND3 LIMS1 PIK3AP1 TOMM5 LYN CREBBP HLA-DRB5 FPR3 ETV6 CD48 ARHGAP26 SNX3 COX7C SLC27A3 CAPG EBF1 OST4 GNAI3 UQCRB GNPTAB CLASP2 SULF2 APBA1 HSPA1B RAC2 NAPA VASH1 RPS3A LRRC8C FNDC3B IFITM2 ACVR2A MDFIC DPYSL2 H2AZ2 ARPC5L ROCK1 LST1 ZFC3H1 PGAM1 SCIMP PELI1 PRKCB PCM1 RPL24 CCNY RPL15 CORO1C C1QBP NFKBIZ RPL17 GCNT1 GAPDH TCF4 EEF1D ELP4 NRDC SERPINB9 MYO1E SLTM CASP10 PRDM1 TUBB BTAF1 PPCDC STXBP2 UBE2E1 EMILIN2 OGA FMNL2 NBPF14 TMA7 NPM1 SBF2 JAZF1 CD53 IKZF1 NDUFC1 MAP4 HDAC4 ISG20 CMKLR1 DENND5A RPL27A CEP350 CLASP1 RPL10A IFITM3 MYL12A FUT8 SH3RF1 GBF1 ACP1 SRP9 KIF13B STK3 TBC1D2B EIF3G MYO15B SAT1 LIPA DYNC1H1 CXCL9 SLC39A11 RPL21 USP15 ECPAS REX1BD DISP1 CDK6 RPL41 PDCD6 ELF2 SELENOW RBM3 GNA13 PPP3CA FCMR NCOA1 SEPTIN6 PRKCE LSM5 PLXNB2 CCL4L2 FRMD4B SMIM26 RPL12 RDX RPS16 CERS6 RPL35A ATG7 ANAPC16 ITSN2 TCF7L2 RNF149 DNAAF9 NFIA COXFA4 SYF2 TRA2A RPL11 CCDC200 TUT7 EEF2 SP140 OOEP ATP5MC2 HSP90AA1 FLI1 LYSMD2 RNF213 MXD1 BMPR2 FBP1 SETD3 ZFAND5 ADAP2 N4BP2 BLOC1S2 VIM LILRB3 RPS26 XYLT1 GIMAP4 SUMO2 SAMD4A IL1B TRAPPC9 GLG1 SNRPD2 CXCL10 VPS50 PRMT9 ATP1A1 CHCHD2 IL4I1 PSMB9 SLCO3A1 ERN1 GIMAP8 SMURF1 RPL35 KLF6 AP3B1 NDUFAB1 RAB7A RNGTT CELF1 CD19 CD22 GLA TMEM14B MACF1 IDO2 GOLGA4 DHRS9 LYST HIVEP2 HNRNPU TMEM258 ELMO1 HERC4 EYA3 ANKRD22 UBE2E2 NPLOC4 SLC40A1 TMTC2 EIF3I RASSF4 MYL12B ARPC1B RUNX2 CCL4 CD47 POLR2B MAP2K1 RPA3 NABP1 CFLAR LENG8 POLR2J PSTPIP2 KCNMA1 RPS19 STAT2 PHACTR4 PDLIM5 RPLP0 P2RY13 TMEM243 H4C3 ANKS1A RAP2A MKNK1 STRN STAT3 PLA2G4A GGNBP2 RPL37 VTI1A LRRFIP1 PKN2 NDUFB11 TMEM156 SSR2 RABGAP1L MT-ND6 BCAS3 ZMYM2 CTSH CCNH PAK1 ZNF609 CD1C FAU DNAJB1 ARHGAP31 LSM6 GALM ITGAL ADCY7 SLC25A3 FKBP5 FNDC3A SMDT1 H3-3A BLK TOMM20 AGTPBP1 ARHGAP5 RPL22 RASGRP2 BATF SH2B3 LAMTOR1 FAR2 EIF3L RCBTB2 FCHSD2 LILRB2 AIP NRP1 ADGRE5 IMMP2L JMJD1C KCTD12 SPTLC2 ATAD2B SPRED1 HMGB2 ANGPTL1 DST SGMS1 SEC31A TBC1D4 NDUFC2 ATP8B4 ZFYVE16 S100A8 DENND1A OCIAD2 YDJC HRH2 ELF1 AKAP13 NR3C1 PILRA RERE ZFAT LRRC8D SENP6 TRPS1 SLC41A2 P2RY6 UBE2M DUT RPLP1 SECTM1 MLLT10 PHB1 NDUFB2 CCL3 RSRP1 SNX29 EXOC4 ARL5B DOCK11 ARHGAP17 ATP9B COPE LBH ZNF407 CSK WDR70 FRMD4A CNTLN ZC3HAV1 RPS27 CDKAL1 APOE RPS27A CDKN2D SOD1 GTF3A MT-ND4L GNAQ CYRIA CPM DNAJC19 EPSTI1 FHIT PLAUR ASH1L RNASE6 ITPR2 GCHFR RPS29 EIF3K DDX3Y ADK IKZF3 DPYD KLF3 NFKB1 PTBP2 CD36 RRP12 ARMH3 CD38 USP3 SELL TOMM7 FXYD2 PICALM F13A1 CLEC12A YME1L1 ATP5IF1 RHEX EEF1A1 MAPK8 RUFY3 RIPK1 CROCC SRGAP2B TUBA4A H2AZ1 TUFM GSAP ICAM3 ABL2 APOL3 ACSL1 RELCH RPL4 GBP4 GALNT1 UQCR10 MRPS21 NF1 ALDH2 SCAF11 TMEM65 ANKRD17 ISG15 HLA-DQB1 FBXL5 WWP1 AFTPH EHBP1L1 FCGR2B METTL23 ETS1 TCF12 RPN1 SCLT1 ATF3 RAB31 SRRM2 CUTA PIAS1 ARPC3 PARVB PLEKHO1 RSRC1 ZCCHC2 CCL3L1 TMEM134 MITF CORO1A NR2C1 SF3B6 KLF4 HLA-DQA2 RHOH HOOK2 CPEB4 PID1 UBE2W TYMP CSF2RA ARB2A TAGLN2 UPP1 ATF6 CD81 BRD4 PSME2 FBN2 ARID2 OTULINL MIF ANKRD44 SPECC1 FTH1 NOL7 CYBB TMEM165 P2RX7 SUMO1 CCL2 SLC49A4 BRK1 ENOX2 NOP53 MZT2B ATP5MG COMMD10 FCGR1A VPS13B TFRC ROCK2 DDIT4 CIB1 RFX3 PTPN2 TSC22D2 IQGAP2 STK17A NUCLEOLIN WDR37 RPS4X PDE3B RTRAF EML4 UBXN1 PAX5 LRRK1 ABHD12 TNS3 RASGEF1B HNRNPA1 MT2A GTF2A2 RPS7 ALCAM SCARB2 AFF1 TENT2 RPL8 CWC15 TRMT112 HSP90B1 RPS24 IGF2R PSEN1 SSU72 CDKN1A MED13L NUTF2 ABR GBP2 CHD9 RAP1GAP2 TMEM154 TBXAS1 LPCAT2 SH3RF3 UTRN PPDPF MVB12B SNU13 BACH1 SUMF1 LPAR6 SPIB CD69 GK RNF111 PLCB1 OSTC CTSD PPP1R15A LYZ ATP6V0A1 VAMP5 ABRACL PLCL2 ID3 SELENOT SASH1 PKIG HMGB1 VPREB3 CUX1 SMG7 TENT5A CYTH4 HPGDS RPS4Y1 FGL2 AGO3 CNDP2 ASCC3 LPGAT1 PHACTR2 ERH GPCPD1 TLR10 NCF2 HINT1 SNX2 STON2 TAOK3 SLC2A13 DUSP6 NME2 KYNU DAD1 PPP1R12A DOCK10 PGD ZFP36L1 AHNAK SSH2 MBD5 PSMG2 STEAP1B NNT TPP2 PPIA SAMHD1 INSIG1 SRGN COPS9 MAPK14 GAB2 GZMB P2RY14 TSTD1 USP32 KDM2B NSA2 MAPKAPK2 P2RX4 JUN BACH2 STAU2 SCAPER DIAPH2 BTBD9 AIF1 SLFN11 APOBR HMGN4 ARLN MAPKAP1 STK24 ALPK1 KLF7 NBDY DICER1 ATRAID ZFAND3 UQCRH TBC1D5 PPP6R2 NAALADL2 RPL36 RANBP1 FGD2 TMEM14C COLGALT1 SPATS2 TNFAIP3 PHF14 MICOS10 UBB PPIB RPL23 REL EEF1G NFKBID ARHGDIB GCH1 RAPGEF2 RRBP1 RAPH1 TTC3 MPC2 MT1X PLAGL1 TNF NDUFV2 GRK3 RPL23A CD44 DGLUCY CFL1 DNAJC13 CAMK2D BBLN HERC3 ZNF217 IRF1 KDM1B AIM2 TRIO RPL19 RPL9 ANXA6 ARHGAP22 ITPRIPL2 GSTP1 EPS8 C19orf53 CCNL1 DISC1 WDR7 VPS13C BASP1 ZNF438 SRC FAF1 NDUFAF8 ZEB2 CUL1 FNBP4 RPL39 RPS18 RPL30 DBI MCF2L2 EVI2B XRN1 FER DAPK1 SNX9 RPLP2 PLTP DDX17 SPATS2L NEDD8 SREBF2 AP2A2 CHLSN ATP13A3 RPS10 CREM PHB2 RPL37A RPL26 HLA-DPB1 TNFSF10 KPNA4 MT-ND5 BAZ1A PBX3 STX11 SUMO3 PAG1 GAK YPEL3 GLUL MAP2K5 SOCS3 APRT RPSA MRC1 SPI1 SEMA4D TGFBR1 ZSWIM6 PTBP3 FIBP SSBP2 SUSD6 FMNL1 TLE4 ANXA1 RPL5 ATP6V0E1 MCOLN1 FOXN2 FNBP1 CSF1R SET SLAMF7 NQO2 HSPB1 IRAK3 UBE2D2 EXT1 TGFB1 UBE2I PHF21A PARP14 EVI5 CCDC88A RPL14 VEZT GRHPR MGAT1 LDLRAD4 PRKCA COX7A2L ATP5MC3 RTN4 CDK19 SYPL1 SOX5 NLK MT-ATP6 TFEC COG5 TAF10 GBP1 MT-CO1 RPL3 PTPRE SLC38A1 ST3GAL2 ATP6V1F COX6C SRP14 MDH1 GNG10 RTN1 MCL1 SAMD9L COXFA4L3 MS4A1 ST3GAL5 SLC8A1 UBC
Column: jciinsight-11-198227-s252.xlsx-13A_MON_allPeak_SURV-Relevant_to_Figure_5

Paper: PMC13135396
